Paper: PMC11275736
Gene lists read by software from the paper's tables and supplementary files (Rummagene). Names were converted to human gene symbols, whatever the organism studied; row order is not kept.

Column: media-3.xlsx-all-Gene_Name
Genes (2439): KAT2A PSMB6 MSH2 S100A11 IPO8 EEF1B2 DNAJB14 UCK2 PES1 SMU1 CEPT1 DDX20 AP2M1 CPSF1 TUBGCP2 TNPO1 HSPA9 CMAS DHX16 FIP1L1 NARS1 RBM14 GPD2 PRDX2 SPTAN1 IMPA1 HNRNPA1 TSLIG3A RIF1 NME4 EPRS1 PRPF4 PPP2R5D GTF3C3 ZC3H15 PLCD3 RSBN1L AGPAT3 NOM1 FLG2 TNPO3 CYC1 RPP38 C1orf35 VTI1B FLII HK2 ULBP2 SKP1 FCF1 CS ZKSCAN8 GAPDH PPIF EXOSC9 EMC2 GNL3 M6PR UTP20 SPTBN1 ATAD3B HCFC1 GTPBP4 YWHAB GRB2 DIPK2A FDFT1 UBAP2 DUT MRPL3 GPATCH8 NDUFA8 ATP5ME FLOT1 RPN2 CDC16 KRT5 MTDH HOXA5 GPD1L MRPS11 SLC5A6 TMEM165 ERCC3 FAF2 SMC2 RCC1L FARP2 RBM22 NBAS CCT7 COX15 PSME3 CANX CPNE3 CAD SND1 TRAP1 XRCC5 AGPAT1 WLS TPR DECR1 FASN CIP2A TP53RK PTPN1 EGLN1 PRP4K HNRNPUL1 RCC2 NDUFAF1 NOP9 DIS3 WDR75 PPIL4 RAB18 MPG CISD1 BZW1 PLK1 MYBBP1A CSTF3 CLINT1 MYO6 NME7 CHERP CHTF8 SMARCA5 ARHGAP39 COL3A1 GUF1 ZCCHC10 SPNS1 COX6C RPS26 DDX46 MTX2 ACSL3 KIF7 ARL8B MCCC2 COX5A MYL9 CYCS RDX COX7C RAB8A HP1BP3 YLPM1 RPS13 ZMPSTE24 TIMM50 RBM15 RP2 DNAJC1 DHRS7B METAP2 STT3B SPCS3 MID1 RPS29 C3 PTDSS1 GART ORMDL3 ATP5F1B H1-10 CDK13 PELO HM13 EPB41L4B CALU PARP2 WBP11 ALKBH5 OCRL SSR1 RHEB CDC42 TARDBP NUP153 NCAPH2 PQBP1 MRPL23 CDC42SE2 ALG2 KIF2A ACLY COPG1 UQCRC1 MYO5C MATR3 ASCC3 POLD3 EPB41 LDHA STUB1 RDH13 LSM12 AGPAT5 KPNB1 FAM20B MKRN2 TSLIG3B HP PEX11B ACTL6A SH3BGRL2 TMEM11 PPP1R12A ABCB8 DDX50 PSMB2 B3GAT3 ALG13 GTF3C2 DARS1 ZNF703 AKAP8L MDH1 MTMR14 NUFIP2 DDX18 ATP2B4 FOXK2 AARS2 NUSAP1 SEC31A DROSHA YTHDC1 NEMF SPECC1L DNAJA1 CSNK2A2 USP33 VIRMA AUP1 CWF19L2 RAP2C OSGEP ARMH3 SEC61A1 GTPBP8 METTL17 PDLIM7 GAB1 EIF4G3 SF3B5 ACIN1 COPB1 RPS15 ODR4 RAB5C COX4I1 NOC3L ATP13A1 RPS3A PATL1 EBP EIF2A RBM39 TIMM8B NOP56 CCDC137 NKAP SLC46A1 MRPS24 LBR MRPL15 MRPS7 KIDINS220 UTP14A TRIM32 ATP2C1 BUD23 TIMM29 ATP5PD PABPC4 RAB11A MRPS21 MOXD1 NDUFA6 IRS4 BYSL ALDH5A1 INPP5K HSP90AA1 FIZ1 LEMD2 CCDC86 GRSF1 ZNF275 DSC1 CLASP2 MCM6 CCDC106 PGM3 RPL27A DAPK1 C8B RBM3 HSPH1 ATP5F1C FGA SLC25A17 LPCAT1 TCEA1 NOTCH2 PLG ACTBL2 CDC42BPA PPP1CC TARS1 NCAM1 GAR1 RPL26L1 ZNF460 DHX9 NAA15 SRSF6 RER1 DNM2 MPDZ TLCD3A CCT3 AASDHPPT EIF4G1 RAB12 CYB5B ATP2A2 GTF2B FAM204A WDR11 RPS3 LMNB1 RPS27L UNC45A MRPL40 MAPK1 SNRPD2 MYO1C EXOSC6 PLBD2 SFXN1 PISD XRCC3 LETM1 DRG1 AP2A1 SMPDL3B POTEF HACD2 CENPV ATP5PB NUP210 RPL13A ELMO2 MLF2 MCAT RBFA CLK1 PLRG1 MRPS14 SMC4 HSPD1 PNPLA6 NCAPD2 CD55 FRG1 PRKAR2A G3BP1 PLEKHG3 ACTR1A SEC23IP RPL18 CDKN2A KRT6B CDK5RAP1 ADSL SVIP FEN1 SURF6 CCNK TIMM8A SUPT7L KIAA1671 PIP5K1A FAF1 EXOC1 SCFD1 ACTR10 CTPS1 CRNKL1 METTL13 RBM26 PPP2CA RBM27 PSAT1 MTA2 THOC5 GEMIN5 ECT2 NDUFAF3 DYNC2I1 TSR3 CAPRIN1 NSDHL POLR2H DYNC1LI1 FARSA ARHGAP12 KATNA1 PTK7 NDUFS8 PIAS1 VAT1 NOP14 SLC30A7 EFTUD2 EXOSC8 NAT14 CHID1 FGG RPS11 EIF3B GAPVD1 SNRPA1 SEC22B GNB2 SPOUT1 PDE12 STXBP3 H1-0 MOGS RPL19 ZC3H13 PHB2 MMS19 TMED10 ARCN1 WWP1 ETFA YIPF6 DDX28 HARS2 SRP68 COQ8A SNU13 ERH UBE4A SNRPC ADH5 DDX55 SRSF8 AIMP1 DCAF4 PDCD6 HNRNPU NDUFB7 RAB5B POLR3D SF3A1 ATAD1 RAB35 BAG5 RCC1 DDX6 DGKE DNMT1 PDIA3 FLAD1 NCAPG SLIT2 GMDS SRSF1 MYH9 DSG1 TOP1 HSD17B10 SMARCC1 KHDRBS3 ACOT13 DDX51 NDUFB10 POP4 CCDC124 MAP4K3 STRN USP7 KPNA2 ZNF346 ACTB CELF1 CCDC12 LMNB2 ATIC HSPE1-MOB4 TCF25 ALDH3A2 MRPL43 RBM8A ARHGAP19 PNO1 IPO7 ATXN2L KARS1 GTF3C4 PSMB5 PPIL1 P4HB APOE EFHD2 NCSTN UQCRC2 CHCHD1 CAPZA2 DNAJC11 CDV3 PIP4P1 HMGB3 MICU2 LRCH2 FLOT2 DDX21 MRPL16 EPB41L3 CAPZB MFGE8 SLC39A10 MED15 RAD50 ANXA2 ACAT1 GOLGB1 HNRNPH2 RCN1 NUP98 KRT16 TMEM214 ALG5 JPH1 IST1 PHF5A CDCA8 HARS1 CALML5 NVL FTSJ3 RPTOR NUDT21 SRP54 CDC123 HGF RPA1 POLE4 KCNJ11 CSNK1A1 SCAMP1 TMEM41A CUL1 RPS16 LSM14A PEX10 TUBB2A GCDH DNAJA3 VEZF1 TP53 PGRMC1 ASPH DPM3 MAP7D3 UFL1 TAF5L YTHDF2 MAGED1 RBBP4 CISD3 ZNF574 HMGB1 XRCC6 UBAP2L MCM3 SEC61G MYO18A EIF1 LSM14B TCOF1 ATP9A THEM6 RACK1 PIN4 AFDN NDUFA12 PCNA ANAPC10 TMEM205 SLAIN1 YWHAG TCP1 ILF2 CLK4 AP3S1 STX8 CDKAL1 QPCTL HNRNPD UBA5 EEF1D SCAF4 VPS51 GALNT2 NISCH PTP4A1 DYNC1H1 HNRNPC ACADSB HSD17B12 TMEM43 CDC7 CMTM6 ATP5PF PLEKHO1 U2SURP IFRD2 RPS27 CNEP1R1 MARCKSL1 PATJ BNIP1 CHMP2B SART1 POTEI PHB1 EXOC3 TUSC1 RAB4A PPIH GNA11 ELOF1 SF3B1 MSTO1 ACTN1 GRWD1 PCID2 RPL35 POLDIP2 ENO1 SARNP LIN7C PAICS RTN4 PLS3 SNAP23 TTI1 BASP1 LSM7 YME1L1 RMP64 TIMM17B FHOD1 MANF ITCH ARPC1B TRIM28 EIF2S1 HDLBP PRORP NUP155 MAP2K3 DNAJC2 NR2F2 UBE2C TM9SF3 RPUSD3 EIF2B5 FANCI GALNT1 YARS1 PSMD10 GSK3B QTRT2 BAX RRAS2 VMA22 TM9SF2 RPL6 KLF12 PKN2 RPL11 FLNA CKAP4 PIGK CPSF6 RPL8 DNAJA2 YWHAH KHSRP ZNF444 STX17 CAPN2 SMCHD1 RPSA RAC1 RHOA GTPBP10 RAB21 LRRC59 PDF COMT IGF2BP1 ARF4 KRT7 HSPA8 EXOC5 LGALS1 TRAF4 CEP170 UPF1 DNAJB12 NDUFS2 DYNLT1 RAB10 RPL10A SNRPE FYN ITPA NDUFA11 MRPL55 IPO5 CTPS2 MT-ATP6 SELENOH RPRD1B PUM1 EXOC2 PRRC2C KCTD12 EDF1 TOP2A FAM3A TUFM PTPN13 MRPL11 PSMD12 INTS3 MDK MRPL57 RBM33 LAMTOR1 LIMCH1 SLC12A2 RSBN1 DCAKD EIF2S2 HACL2 ZNF326 SCD GNG7 IDI1 TPP1 RPL22L1 TMOD1 ALG11 HBA1 OAT CLTC SSB EXOSC10 ACSL4 TMED2 GPR180 SCO1 CDK4 CCDC59 REEP4 PRRC2A L2HGDH PFN2 ABHD12 LANCL1 TMEM109 RPF1 CHCHD3 MAP7 HNRNPAB DBN1 STX4 PFKM SGTA STX7 RPL36AL MRPS2 ALDH18A1 MAP9 DEK PSMC6 RPL36 XPO1 RPS24 MBNL1 RPS5 TIMMDC1 AURKB NFS1 TAF15 ILK SHMT1 NUMA1 ITIH3 TUBB MELK TYK2 DLG3 CHD1L UBE2M EIF4G2 URB1 FXR2 PTBP1 CCNB1 PIK3C2A DNAJC21 LUC7L2 KRAS RPS12 LLPH OSBPL8 MCOLN2 HSD17B11 MSN SFPQ AHCYL1 RNH1 TMOD2 MAP3K20 DSP NAPA SF1 CUL5 TUBB4A ACAD11 EXOSC5 NAF1 MPRIP SLC25A46 TBC1D10B FN1 UBE2S ZSCAN25 EIF4A1 CYB5R1 GMPPB RRP12 TELO2 SUCLG1 MPP7 OBSL1 FAR1 POLR2B CHAF1B ABI1 RAI14 EHD4 LAS1L SLC25A10 SLC7A1 MYL12B RBIS HDAC1 LAMTOR2 HPRT1 ATP6V0D1 FLNB TMEM258 CLPX JUP GNAI3 OGT ABCD3 NGDN DNAJB1 NDUFS3 IDH3A MDN1 NOB1 GORASP2 LUC7L3 YIF1B PSMA4 HNRNPA3 ARPC5L NDUFB2 SAP130 NAA10 COPB2 PRAF2 PRPS1 EBNA1BP2 STRAP NUP160 ABLIM1 WDR46 KIF14 KIF5B SMC1A SAAL1 HYOU1 NDUFA13 DKC1 NSA2 TADA3 CLPP CTSB PPP1R9B SVIL CSRP2 C9orf85 KPRP MIF ACOT8 SMPD4 EEF1A1 PLCB3 MT-CO2 BSG RAB6A SDAD1 FADS1 COPG2 ASNS ALAD PALS1 SLC25A4 RAE1 ITPRID2 RBM23 DNAJB11 CSNK1G3 PDK3 MFN2 GLA AP1M1 TIMM13 FADS2 KIFC1 ACTN4 MAT2A LDHB INTS7 ATP5MF CKB PCMT1 SNAP29 CDK5RAP3 TMEM70 DCTN4 SCCPDH API5 MTFP1 GTF2I AP2S1 LUC7L DNM1L SETD1A EIF3I STX5 TAGLN2 CHEK1 CYFIP1 TJP1 DNAJC8 SAMM50 ELOB DSTN PSMB1 VAPB RPS21 C1QB AMOT PREB DTWD2 SUPV3L1 RTN3 GNPAT GNL2 SBF1 UBXN4 MRPS12 SLC7A5 SFXN4 RRP1B YWHAQ RPF2 MAZ COL1A1 COPE SYNCRIP ZNF706 LYAR HEATR3 S100A8 PRKCI RPL4 ITPRIPL1 CEBPZ PAFAH1B3 TMEM38B TFAM RDH10 LARP1 GNG10 SLC35B2 MAP1S DHX37 PPP3CB CNN3 DCD SREK1 RPS10 LUZP1 CDK5 GULP1 TRAFD1 EXOSC1 AP2B1 MGST2 FSAF1 NUP133 FHL1 RPL24 RADX CPSF7 ZCCHC17 ARPC2 POLDIP3 GNB1 VCP SRPRB ESYT2 SCAMP4 MSH6 TLCD1 PNMA8A EPB41L5 PRDX1 TGM2 ZNF593 CIT SLC25A20 AKAP17A CLPTM1 PSMD13 ALB RAC2 RPL36A EXD2 RRBP1 BCAS2 APMAP DERL2 PPIB RABL3 PNN MRPL22 RAP1B KRI1 PGAM5 ZNF22 MYO1D GNE THYN1 PSMD11 YIPF5 PRPF3 SRRT KPNA3 ABCF1 CLK2 GMPS SHMT2 TRMT2A EMC8 AP1B1 PSMD2 ELOVL1 MYL6B SRSF7 COPA ARFGAP2 EXOSC2 ASF1A ARPC3 CCT8 PSPC1 TRA2B AGK NOL9 TKT MRPL4 H1-2 PATZ1 STT3A TYW3 SPAG5 RANBP1 PTRH2 CSTF1 PGRMC2 RPL29 CAMLG ABCB10 HNRNPR EIF6 NTPCR HSD17B4 PRDX3 SNIP1 YBX3 ERLIN2 ATP1A1 TMEM41B ZNHIT3 NOP2 HDHD5 DHX29 AGPS SLC16A1 RFT1 IDH3B TRAPPC5 CCT5 RRP7A ARFGAP3 PRPF6 ATXN2 ERI1 GTPBP1 WDR73 TNRC18 PDLIM5 PRR11 KRT2 MRPL37 ARF5 RFC2 TAF10 ADPGK SERPINH1 SUPT20H TFIP11 LSM8 IMMT RPL28 PKM PFKP RAP1A TRMT10C PRPF19 MCRIP1 USP42 EDC3 MCL1 MYO1E SCAF1 KRT10 BRD9 ZNF207 NDUFA9 IDH2 CAP1 MRPL50 RRP36 NDUFS5 PDHB COXFA4 ATP5PO PGK1 MARK3 CTTN MYL12A RPL32 NTHL1 DPF2 CLPB NDUFB6 CGGBP1 MRPL30 DLGAP5 CACTIN CORO1A SF3B3 MMGT1 CP SFXN2 PRPF38A EIF1AX EIF2B1 TBL2 POLD1 ARL8A H3-7 MACF1 PRPF40A GNG12 ECH1 FKBP8 S100A13 FXR1 NUP85 GPN3 CACYBP BUD31 DOCK7 NOP16 MRPL48 TMA16 TOMM20 RPN1 SLC25A3 EIF3A TMEM263 MAGED2 CXXC1 ATP6V1G1 LIMS1 LMAN2 AFG3L2 PSIP1 TAF5 SEC11A RBM17 TRAPPC3 PSMD7 HAX1 DNAAF5 TMED1 ACAA2 MYO5A NIFK VPS72 LARP4 NF2 SEC61B CEP131 DNAJB6 KRT9 MRPS31 CCDC47 TARS2 AKR1B1 DDX54 COX20 ALDH1B1 RPL9 AKAP1 ACTG1 RPL37A TMED5 CSTF2 PIK3R4 RP9 MBOAT2 DARS2 DDX1 RTKN VKORC1L1 RPS20 DDX49 EZR PPP1CB CARD19 GPX8 ABT1 SRP14 BCKDK QKI MTHFD2 HACD3 MCTS1 PPIG CNOT2 HNRNPH1 SNW1 COA5 DPM1 RPL7 CCDC22 INTS1 IMPA2 USP30 SIVA1 CRYZ METTL8 ZFPL1 POLR1B HMOX1 TAMM41 NDUFA5 CHMP6 ACAD9 UACA ZNF696 DNAJC10 DPY30 SQSTM1 YBEY ARMCX3 CDC42BPB TRAPPC2L UQCRH HSPE1 ICMT SSBP1 SYPL1 MGST3 ZNF787 CCT2 POR PPIL2 DCAF13 SF3A3 LRCH3 COX11 PSMA6 STEEP1 DOLK LARS1 CCT6A SF3B2 MRRF NPEPPS DHX8 MCM5 NME6 STOM PPID ZBTB10 POLR2L FAM162A XRN2 POLR1D POM121 SIN3A LRRC47 DPY19L1 MORF4L1 MICU1 COA3 PDCD10 CNP VIM MEPCE GNAO1 AHSA1 G6PD NCBP1 CKMT1A TUBG1 PTPN2 TUBB4B LANCL2 LMAN1 PSMC3 RBAK PA2G4 MCM4 HDAC3 SAP30 RSL1D1 CRKL PLOD2 SP3 CD2BP2 UTP18 RPS28 RPL12 TMEM177 IKBKG MAP7D1 GLIPR2 USP16 TMEM126B CTSZ THOC2 USP9X NSF LRRC41 NUP93 TUBGCP4 DAXX PPAT RPL38 IPO4 BRCC3 PSMC2 PNPT1 ATOX1 HOXB6 LRPPRC HSP90AB1 SGF29 RAB5A MYCBP2 NKRF SAMHD1 NOC2L GEMIN4 POLR1G EXOSC3 DDX47 RPS2 RSU1 SAP18 EIF5B EXOC6 EI24 PYCR2 DHX30 MTX3 SERPING1 CLPTM1L DDX27 MRPL17 XPO5 OPA3 CIRBP DHX57 DDX39A AFF4 POLRMT U2AF2 CLK3 CLASP1 AP3D1 RNF138 BAG2 MTHFD1 ANAPC7 GNAI1 NAA50 VBP1 ELOVL5 FKBP3 GTPBP2 RAC3 MTREX PDIA5 SAMD1 DDX41 CLN6 RPL3 GTF3C1 NOP10 PSMC1 SON PSMA3 DEPDC1B NACA HNRNPF ACADM GPATCH4 PPP2R1A EXOC4 NCAPD3 HBS1L TXLNA ACTR3 UBAC2 CTSC SPCS2 S100A10 DVL2 CHMP4B ZC3HAV1 EMD CDC20 RPP30 WDR6 SLC27A4 UFD1 SEC62 SRP9 MPC2 CRLS1 TRMT112 AHCY H1-4 ORMDL1 SELENOK RPL21 CDK9 RPL22 EIF5 SURF4 ZNF668 IBA57 UBA1 UBL4A CYB5R3 MGST1 CCT4 MRPL54 HAUS1 NSUN2 UPF3B EIF3K ALKBH2 LENG1 TOMM70 TOMM22 HELLS SRSF11 SELENOI RTCB CYP51A1 DENR WDR5 SLC25A24 FUNDC2 CHCHD6 FAHD1 ATP5MK ETF1 C1R NUBP2 PCBP1 GHDC ZNF281 UQCC3 KLHDC4 FUS MTCH2 BPTF UTP3 CAPN1 FOXK1 CD99 RNPS1 CDC5L H4C1 RPL15 KLF16 GPAA1 BCLAF1 SNRNP70 LMNA BRAP HERC5 ENY2 AGPAT4 DTD1 FAM3C AATF ASF1B MAP4 ZNF24 ACTR2 UGDH RPL17 TWF1 RNF40 HS2ST1 SLC25A1 AP2A2 RPS14 VAPA MRPL10 SLC1A5 DLAT CC2D1A WDR3 RPL10 PI4KA SBDS UNC119B WAC HIGD2A PCYOX1 DHX15 HADHA LSG1 PSMD3 LARS2 RIOK2 EPB41L2 NSUN4 MAP2K2 ATAD3A SP1 MRPS28 RPLP1 TRMT1L NOLC1 CAPZA1 NUCLEOLIN RBM34 LRRFIP2 SF3A2 TSPYL1 ATP2B1 RBBP6 UTP15 GHITM ACP1 SRSF5 SACM1L BRIX1 NPM1 PPFIA1 PLEC TIMM21 RBMX BRD4 MARCKS TMTC3 PTPRJ EMC4 CUTC DCTPP1 ULBP3 RPL31 TMCO1 ARL6IP6 RAB14 SUN2 PTPMT1 CUL2 TIMM23 NDUFAF2 IK KRT18 ZNF638 RPL30 CORO1C NUP188 SEC22A HSD17B7 DDX5 HUWE1 SPTBN2 NXF1 FBLN2 PRDX4 NDUFA10 YES1 EMG1 ALG1 FUBP1 PPM1F RAF1 TPM4 HNRNPL ATG9A EIF1B PSMC5 ZMYM4 SLIRP DDRGK1 RBM4 ELOC ANKLE2 AVEN UTP23 DIDO1 RPLP2 KRT1 PABPC1 SLC35E1 TMEM14C TRHDE VRK2 TECR DDX10 CSNK1E MYO1B HRNR ESYT1 RFC5 DYNLL1 DUSP11 GET4 PPP1CA MRPL45 CRIPT PSMD4 NIP7 VPS45 RCN2 SLC25A13 PPP2R2A SREK1IP1 MRM3 PSAP HSDL2 ZNF512 EFR3A ZNF771 TMA7 ATP6V0C PPP1R35 PPA1 SPECC1 RPS27A RPL27 CISD2 LCLAT1 RAB34 AURKAIP1 C1QBP WDR48 SCYL1 ZNF629 DHCR7 PABPN1 MSMO1 AGAP3 PON2 SNX5 CHTOP RPS23 CBLN1 EMC10 SLC35F6 WDR33 RPS19 LPGAT1 LAMP1 NUP205 TRIM21 PPP3CA MRPS34 KIF22 EXOC7 SLC25A21 SPCS1 CEP43 EXOSC4 CCDC134 IMPDH2 ERGIC3 SLC25A32 COLGALT1 ARV1 TMX1 MCM7 RNGTT NKTR KCNK1 CERS2 ARL15 THOC1 TMEM33 HNRNPDL CAND2 YBX1 GOLGA7 RPL26 PHGDH SEC13 RAB1A BTF3 CTCF HSPA4 PDAP1 MACO1 SRRM2 BANF1 THOC3 MPHOSPH10 HNRNPM NDUFB11 FMR1 PRKDC SEC23B C11orf98 NEK4 ATP5F1A PSMD14 NKAPD1 TEX10 RPL34 RAB7A MAP4K4 PSMA5 PIP MRFAP1 VDAC1 XPOT FAM32A LMO7 SLX9 PARP16 ITIH4 MRPL33 FARSB IQGAP1 GTPBP6 NCLN TMPO NDUFB9 AP3M1 RHOT1 MRPS9 EIF5A CBX3 PDP1 TMEM186 TMEM209 PUM3 ALDOA RPL5 DCTN5 TRIP13 UTP11 FHL3 PDE2A PRPF31 CDC42EP1 MYH14 LYPLA2 PSMD6 TMX2 RO60 MDH2 DDOST NOL7 NNT ERGIC1 RPS19BP1 AHNAK HSPB1 ACOT9 NKIRAS2 G3BP2 RARS1 WHR1 ARG1 TBC1D15 FAM76A MRPS6 CNIH4 NAP1L1 GNG5 NOAZFP EIF3E IDH3G MORF4L2 RABEP2 EMC6 UQCRQ MTOR POLR1C ZNF598 SLC25A22 ELOVL4 LGMN TRAM1 TMED4 RPS15A IGF2BP3 GNAI2 RSRP1 PPP6C TCERG1 TOM1L2 IGF2R PPP4C SRSF9 NUP54 UBE2G2 RPL18A SCO2 CHD4 EIF3D SDHB PRC1 AAR2 NHSL3 NUMB TUBA1B GNB4 IKBKB RBM28 EIF3F MCU COQ5 RAB1B SPTLC2 FECH ARPC1A SLC25A11 BBX POM121C RNF185 ITGB1 GCN1 SLC16A10 RRP1 ST7 POP5 UMPS PLOD1 RPS7 S100A3 KRT6A GMPPA CHCHD7 CIRSR MSI1 RHOT2 CAAP1 EXT2 YWHAE RALA NFXL1 PFKL HSDL1 EEF1A2 SCRIB COPS4 MRPL1 SYNJ2BP-COX16 RECQL RAB2A EIF2B4 GTF3C5 RANGAP1 ATP6AP2 YY1 MRPL27 PARS2 COG3 CDIPT EDC4 TSR2 RPS18 DCUN1D5 ERCC6 UBIAD1 SSR3 ATXN10 PDCD11 POLR1A TMEM161A HSPA6 PDHA1 RPS9 H1-3 NDUFS1 TUBB2B KTN1 CNN2 COX5B CMTM4 RAB9A EIF4ENIF1 MAGT1 ZFR PTPRF RPL37 RECQL4 HNRNPH3 DNAJC9 ARPC5 GALK1 XAB2 GSTK1 KIF11 CMC1 GFPT1 OSBPL3 KRT77 TMT1A IPO9 NEK7 REXO4 MKLN1 DBT COG1 FGB OTUD6B FUBP3 CPSF3 KCMF1 LRRC40 EEF1G RTRAF PDS5A PLGRKT NUDC PIGT TMOD3 DNAJB4 MRPS15 STAT3 IARS1 TADA1 ZW10 PSMC4 TPM1 ARL1 HEATR1 MYH10 SNRPF PTMA CPT1A STOML2 PACSIN3 MRPS26 MON2 NOL11 PRPF8 RBBP7 SLC25A15 RAB13 RUVBL2 RAN COA7 ZNF768 NAP1L4 RPS6 SLC25A14 C19orf53 PEX3 NOSIP GCAT PIGA WTAP TMED3 NDUFA2 HSPA5 CTBP1 MT-ATP8 SPTLC1 EBPL HMOX2 TFB1M RPS8 FJX1 HMGB2 ELMOD2 PFN1 SMNDC1 NCKAP1 OSTC VAMP7 BOLA2 CERS1 SRSF3 SNRNP200 ZC3H7B RSPRY1 SRPRA COX7A2 CNBP RNASEK HPX FBXO11 HNRNPA2B1 PPT1 POLR2A TMEM183A CLCN7 ERVK3-1 KDSR RBX1 VPS29 SENP2 AIMP2 NMT1 CSE1L RHOG BOP1 MYL6 DAZAP1 UBE2I SLC25A5 MACROH2A1 AP3B1 NCAPG2 ETFB C18orf21 DDX3X DHRS7 HADHB HDDC2 NONO SDHA GSN URGCP RBMX2 DNAJC19 HINT1 DLD OARD1 TADA2B NOC4L PRMT5 MBLAC2 MTCH1 ISCU COX7A2L SCARF2 PAXBP1 PFAS CFL1 CCAR1 SMC3 AGTRAP ARGLU1 PAK4 NPM3 S100A6 MRPS27 SNRPD1 MAP2K7 SRPK1 BCAP31 MBOAT7 TSR1 TAF9B TXN DAD1 LIMA1 BUB3 PPP1R10 MYH11 NOP58 AHSG ASTE1 RBM25 F10 AMOTL1 TMED9 FAU RPL13 KRT6C PDCD2L FBL SNX9 DAB2IP SGPL1 MTHFD1L TMX3 WDR18 YWHAZ TFRC ALYREF ABCE1 NDUFB4 CLUH NOP53 EXOSC7 PALM2AKAP2 SNRNP40 INTS6L LYN NASP NEMP1 ATP1B3 GNA13 CPSF2 IMP3 RPS4X SH3GLB1 AIFM1 HNRNPA0 DYNC1I2 NDUFS7 UTP6 GOSR1 EIF4E GPX5 CERS6 DDB1 DDX52 SEC63 ORC5 TFB2M TOMM40 WDR41 SEH1L EMC1 TMEM230 ROMO1 RPL7A EEF2 CWC25 TUBGCP3 NDC1 DNAJC7 THOC6 CTNNA1 WDR47 TTC4 GLG1 MPDU1 TOR1AIP1 YTHDC2 ARL6IP5 ILF3 SLC3A2 MLEC TAF6L TAF2 ZNHIT6 TSPO STX18 WDR36 CTNND1 DIAPH3 NAT10 DCAF7 TIPRL B4GALNT1 LTV1 SKIC3 RPL14 SUCLA2 ADD1 DAPK3 ALG6 SRRM1 CUL3 ATP6V1A NDUFV1 SLC25A19 GPATCH1 S100A9 SERBP1 TMT1B RPL35A ADAR AAAS VARS1 STIP1 ERG28 ATP5MG TOMM34 GLYR1 CFAP20 POTEJ NUS1 ATP1B1 CD59 C8orf33 DSG2 UQCRFS1 ERAL1 FBXO22 DDX23 RIOX2 GLO1 MRPL32 HIPK2 KPNA1 GNAS PRMT1 SORBS3 USP10 VDAC3 H3C15 TMEM97 PGP LLGL1 UIMC1 VDAC2 CEP55 NDUFA3 EIF4A3 DNAJC16 RPLP0 YARS2 COPZ1 CKAP5 CNDP2 VPS35 MRPS23 RUVBL1 LSM4 MRM2 RPS17 MRPL44 RFC1 EIF4H LAMTOR4 MAPK3 HSP90B1 KRT14 TMUB1 TM9SF4 SCAMP3 MRPL9 PUF60 DDX56 DNPEP ATP5MF-PTCD1 RANBP2 DENND4A MRPS25 HOXB9 MARK2 RINT1 ARAF PYCR3 PDCD6IP PARK7 AIG1 NFKBIL1 HSPG2 ARL6IP4 MRPL46 KHDRBS1 MRPL58 OTUD3 POLR1E SCAMP2 DLG1 TPM3 CNOT1 ELAC2 SNRPD3 PRRC2B MTX1 TUBA1C POLR2E HNRNPK CYBC1 ATP6V0A1 TLN1 APEX1 MRPL14 EIF2S3 PSMA1 PHF6 PCBP2 KNOP1 ACTC1 PNP DHX35 GNL3L FASTKD5 CTNNB1 TUBB6 NT5C3A ITPRIP PPIA UQCRB TRAF2 DERL1 PIP4K2C TFG ARHGEF2 USP39 TRIM26 TRRAP KRT17 OCIAD1 NIPSNAP1 DDX17 RRP15 H3C1 NOL6 NOL10 LEMD3 CSDE1 ARL10 NAMPT PRPSAP1 PYM1 CAND1 PAWR SLC25A12 ELAVL1 THRAP3 EWSR1 NCAPH ASPHD2 PEX16 PSMD9 CASP14 PYCR1 NDUFS6 SRM DMD NEXN SLC25A6 DIMT1 GPX4 IMP4 NSUN5 UBR4 RPL23 OXA1L SRP72 RPL23A EIF4B CALD1 ENAH EFHD1 RBM42 CTU1 C15orf40 PSMD1 STAU1 NDUFAF4 GSTP1 GANAB SNRNP27 RIOK1 RPS25 RRS1 RDH11 HAT1 IRAK1 ATP6V1F GLUD1 PRPF38B TMEM126A RACGAP1 COQ8B PARP1 NHP2 NDUFA7 SSR4 RAP2B RFC3 RPL7L1 NUP35 SF3B6 FSCN1 RFC4 SNRPA TOE1 TIMM44 ABCF2 ATP6V1H

Column: media-3.xlsx-MS-MS_count_4_99-Gene_Name
Genes (634): RPS27A DBN1 DSP RPL9 RBM14 RPL26L1 DDX50 RNF138 TUBB4B RPLP0 STOML2 SAP18 ILF2 FARSA PCNA BUB3 LUC7L2 RBMX HNRNPF NOC3L NOL6 CAPZB AP3M1 ARL1 PLG TMA16 HNRNPA3 MRPL46 COPA TMEM33 RPL18A DDX41 PCBP1 NPM1 MAPK3 TUBG1 MYH14 ERH LTV1 FCF1 CHCHD3 AURKAIP1 MRPL15 SEC61A1 RAE1 MARCKSL1 RPL7 RPS3 ATAD3B NCLN NUP205 SYNCRIP RHOT1 EDF1 G3BP2 MRPS12 TECR FLNA PELO HADHB PSMC2 XPO1 RPL38 ATP5PO PDHA1 SFXN1 PGRMC1 ZNF787 KPNB1 HNRNPK CPSF7 SART1 PPIA TMOD3 MPG SON DHX9 RPP30 HSD17B4 PHF6 ATP1A1 DDX5 RPL29 PHGDH BUD23 DDOST BBX RPS17 RPL10A PPP1CA GNAI2 RAB7A RAP1A DHCR7 RUVBL2 PES1 HNRNPL LIMA1 SF3B3 TUFM DOCK7 PRC1 CDC42BPA CPSF6 ABCB10 HSPD1 ZNF512 DNAJC9 NKAP DIS3 MYH9 ACTB ACAT1 CCT8 NIFK CNP MAPK1 TMPO NOP16 EPRS1 FN1 HSP90AA1 SNRNP40 DPM1 ABCE1 RBBP6 SAMM50 NOP53 TSR3 PPIG EIF2B1 RHOA RPS25 ALYREF RPS15A RAI14 LBR DYNC1H1 DDX21 SNAP23 RPL24 RBM26 AIMP1 YES1 GRB2 TIMM50 PDAP1 RPS20 PRP4K NOP58 PRPF19 ACLY LLPH RPLP2 SPECC1L EEF1A1 RPL34 CLTC POLDIP3 PHB2 CCT7 TEX10 FEN1 ILF3 SLC3A2 FUBP1 KARS1 NONO CKAP4 RPL4 SLC25A10 DDX47 RPS3A EFTUD2 TCP1 MRPL9 PPIB SERBP1 RPL36A LDHB GNL3L CYB5R3 RAC1 DDX56 NTPCR HACD3 VDAC2 EIF2B4 RUVBL1 H1-4 TXN WDR6 DDX27 APEX1 CYC1 CAD TUBB6 RPL30 RPL21 ENO1 RPSA EEF1D H1-3 DIMT1 PKM IPO9 CACYBP FASN MYBBP1A RPS19 COPB1 CS NME7 PSPC1 DNAJA1 DHRS7B RBM15 HNRNPA2B1 CLK1 GNG12 FIP1L1 MYL6B RPS14 NSUN5 AIFM1 MTHFD2 SGPL1 FLNB RPL28 TUBA1B RPL13A CAPZA2 RBFA ALDH1B1 H4C1 ALDOA GNAI1 NUSAP1 KIF2A TCERG1 VAPA KHSRP SREK1IP1 NOM1 SRRM2 NSUN2 DDX6 LRPPRC IMPDH2 SMC4 DDX18 RPS16 ITIH4 LMNB1 TUBB FAU AKAP17A SNU13 RPS23 THRAP3 FXR1 MYH10 RPS28 ZCCHC17 ATP2A2 GLYR1 DNAJA3 TCEA1 MYL12B RNPS1 RPS24 EIF2S3 RPL8 PGAM5 RPS2 H1-0 SLX9 HNRNPD HNRNPC RPS7 TSR1 CCT2 SMC2 MRPS11 MTHFD1L RAB11A SLC25A11 TUBA1C SPCS2 RARS1 ETF1 BCLAF1 RPS26 UTP14A DDX3X ATAD3A THEM6 PPP2R2A CCT5 ACP1 MRPL16 JUP NOB1 PDHB PNN TMOD1 MAGT1 KRT2 UACA COX6C HSD17B12 EWSR1 RPS27L KPNA2 FLII DSG2 RPS11 RPS6 PFKL DNAJB1 UTP15 RPL22 U2AF2 RPUSD3 YBX1 PIN4 LRRFIP2 CCDC124 RPL31 LUC7L3 MRPS15 RPS12 C1orf35 RRBP1 RAB5C ABCD3 CANX YWHAQ TMX1 HSP90AB1 RPL35 HSPA8 RPL7A UBAP2L HADHA MCM3 CTPS1 RPL23 PRKDC RRP7A TBL2 TMCO1 MRPL48 RPL14 CKAP5 MTHFD1 PRR11 RP9 GTPBP4 JPH1 CAAP1 VAPB LRRC59 EIF1AX MYO5A ATP5F1A PYCR2 NOP14 UPF1 PRPS1 TMED10 KRT10 UTP20 MTCH2 HACL2 EZR EIF2S1 SLC25A5 DCUN1D5 HSPA5 FGB COPG1 SBDS GNB2 UQCRC2 PPP2CA SLC25A1 DDX39A AGK VIM HNRNPR EIF4A1 RPS18 EPB41L5 KRT9 OAT RPS8 KRT5 POP4 SNW1 RBM27 STOM BOLA2 SLC25A3 FAR1 PCMT1 MLEC SND1 DDX1 FAF2 GTPBP6 DDX28 RPL5 NDUFA10 NUP153 RPS5 TPM1 HNRNPH1 UQCRQ NSUN4 HELLS MYO1C MYO6 TRMT112 RPL15 GPATCH4 RPS10 MYO1D PTDSS1 MOGS UPF3B NUDT21 H3C15 H1-2 PCBP2 IMMT RPN2 NAT10 MRPL22 RPL22L1 STT3A RPL6 RPL10 HOXA5 NUP93 SRPRA RPL11 RAN MRPL14 RPS9 G3BP1 CYCS GNAI3 RPL3 RPL32 PRPF8 IGF2BP1 IRS4 ACTC1 RPS13 METAP2 RPN1 LRRC47 SAMHD1 BSG ARMCX3 DDX17 RPL35A LYAR FUS CAND1 PARP1 MATR3 RTCB SRP14 SLC25A13 SLC25A6 SHMT2 NOLC1 TPM4 SRPRB MAP7D3 SSR4 LYN SRRM1 DNAJA2 ARGLU1 RRP1 H1-10 STT3B HCFC1 SFPQ EMD GAPDH PSMD3 RAB21 CCT3 RPL17 RPL19 CCDC59 ACIN1 RPL13 SEC22B FGG MAP4 CLK3 EIF4G1 DARS1 RACK1 RPL23A SF1 CDK4 ZNF593 DHX37 RPL37A RALA MYL6 ATP5F1C MCM5 MYO1B RBM39 NOC4L RBIS ACTR3 ACTG1 NOP56 MAZ PTRH2 TCOF1 LMAN2 YWHAE RPS29 GNL3 TARS1 MCM7 SNRNP200 HNRNPM LUC7L UQCRFS1 COMT DDX54 MTX2 RPL27A KRT6C EEF1G PPP1R12A SPTAN1 MT-ATP8 PA2G4 SDAD1 ARF4 GNAS KHDRBS1 RRP12 IARS1 RPL36 TPM3 ALB HERC5 CDC5L COX5A TMEM43 C11orf98 BYSL MPRIP SRSF3 TOMM70 FBL VDAC1 NARS1 TRIM28 GART AP2B1 SPTLC1 ABCF1 MORF4L2 ACSL3 GTF2I FRG1 RPS4X PTBP1 PRDX1 HNRNPU RSL1D1 DHX15 FKBP3 COA3 AMOT PABPC1 GNL2 HNRNPA1 KRT14 CCDC47 DNAJC7 CCT4 SPOUT1 SPTBN1 PNO1 CCT6A PHB1 COPE CALD1 VDAC3 IPO5 GCN1 ABCF2 NOP2 NUCLEOLIN CAPZA1 PTPN1 FTSJ3 GTF2B CAPRIN1 RPL27 RPL18 CFL1 GCDH RCC2 SLC16A1 ATP1B3 ACTR2 GAR1 RPS15 ZNF346 TMED9 NSA2 KRT1 HSPA9 DLGAP5 GNB1 ATP5F1B EEF2 RPL12 CSE1L

Column: media-3.xlsx-p_0_05-Gene_Name
Genes (10): MAPK3 NME7 TMED10 ABCB10 FAF2 PTDSS1 STOML2 VAPA GRB2 BOLA2
